Paper: PMC7970120
Source: Rummagene, which extracts columns of genes from supplementary tables. Genes are given as human symbols even where the study used another organism, and not in the table's order.

Column: Table_1.DOCX-0-Gene
Caption: The original contributions presented in the study are included in the article/**Supplementary Material**  The top 50 of most likely site-disease associations  Click here for additional data file
Genes (23): RAB18, NPR2, PET117, TCAP, DNAJC5, CDC6, FGFR3, SYNE2, DEPTOR, TPI1, ZIC2, FOXRED1, EVC, CYP4F22, TGFBR1, PRKCSH, DLL3, ALOX12B, LMNA, WDR36, NDUFS8, GINS3, KIF1B

Column: fgene-12-655284.nxml--Gene
Caption: We selected five of the top 20 to analyze and show the results in **Table 1**  Case studyFOXRED1EVCTPI1DNAJC5PET117
Genes (5): FOXRED1, PET117, TPI1, EVC, DNAJC5
